Source: Rummagene, which extracts columns of genes from supplementary tables. Genes are given as human symbols even where the study used another organism, and not in the table's order.

Genes (6): CHAT MNX1 LHX3 NANOG TUBB3 GAPDH
Column: Data_Sheet_1.pdf-1-Target_gene

Paper: PMC12328293
